Paper: PMC7042522
Source: Rummagene, which extracts columns of genes from supplementary tables. Genes are given as human symbols even where the study used another organism, and not in the table's order.

Column: MI2020-5741047.nxml--Gene
Caption: levels were normalized against GAPDH expression. Primer sequences used for RT-qPCR are shown in **Table 1**  RT-PCR primers usedIL-9IL-9RIL-1βIL-6IL-17TNF-αIFN-γMCP-1IL-4IL-10IL-13OPNSM22αGAPDH
Genes (12): CCL2, GAPDH, IL10, IL13, IL17A, IL1B, IL4, IL6, IL9, IL9R, SPP1, TAGLN
